Paper: PMC8505157
Gene lists read by software from the paper's tables and supplementary files (Rummagene). Names were converted to human gene symbols, whatever the organism studied; row order is not kept.

Column: aids-35-2105-s005.xlsx-HIV_vs_HIV_-_Matrix-Gene_names; aids-35-2105-s005.xlsx-Sorted_hits-Gene_names
Caption: Supplemental Digital Content
Genes (1046): A1BG, A2M, A2ML1, ACADVL, ACAT2, ACLY, ACSL1, ACSL4, ACTB, ACTN1, ACTN4, ACTR1A, ACTR2, ACTR3, ADAM10, AFM, AGL, AGT, AGTRAP, AHCY, AHNAK, AHSG, AK1, AK2, AKR1A1, AKR1B10, ALAD, ALDH1A1, ALDH9A1, ALDOA, ALDOC, ALOX12, ALOX15B, ALOX5, ALOX5AP, AMBP, AMPD3, ANK1, ANKRD22, ANP32A, ANP32B, ANP32E, ANPEP, ANXA1, ANXA11, ANXA2, ANXA3, ANXA4, ANXA5, ANXA6, ANXA7, AOC1, AP1B1, APCS, APEH, APMAP, APOA1, APOA2, APOA4, APOB, APOBR, APOC1, APOC3, APOD, APOE, APOH, APOL1, APRT, ARCN1, ARF4, ARG1, ARHGAP1, ARHGAP4, ARHGDIA, ARHGDIB, ARL6IP5, ARPC1B, ARPC2, ARPC3, ARPC5, ARRB2, ASAH1, ATG3, ATP1A1, ATP2A2, ATP2A3, ATP2B1, ATP5F1A, ATP5F1B, ATP5F1C, ATP5MG, ATP5PB, ATP6V0C, ATP6V1A, ATP6V1B2, ATP6V1E1, ATP6V1G1, ATP8A1, ATR, ATRN, AZGP1, AZU1, B2M, B4GALT1, BASP1, BCAP31, BID, BIN2, BLMH, BLVRA, BLVRB, BPGM, BPI, BPIFA1, BPIFB1, BPIFB2, BROX, BSG, BST1, BZW1, C1QA, C1QB, C1QBP, C1QC, C1R, C1RL, C1S, C2, C3, C4B, C4BPA, C5, C6, C6orf58, C7, C8A, C8B, C8G, C9, CA1, CA2, CAB39, CAGE1, CALML3, CALML5, CALR, CALU, CAMP, CAND1, CANX, CAP1, CAPG, CAPN1, CAPN2, CAPNS1, CAPZA1, CAPZA2, CAPZB, CARHSP1, CASP14, CAT, CBR1, CBX3, CCT2, CCT3, CCT4, CCT5, CCT6A, CCT7, CCT8, CD14, CD163, CD177, CD44, CD46, CD47, CD53, CD59, CD63, CD82, CD9, CDC37, CDC42, CDC50A, CDH1, CEACAM1, CEACAM5, CEACAM6, CEACAM7, CEACAM8, CFB, CFD, CFH, CFHR1, CFI, CFL1, CHAD, CHI3L1, CHIT1, CHMP4B, CILP, CKAP4, CLCA4, CLEC12A, CLIC1, CLIC3, CLIC4, CLINT1, CLTC, CLU, CMAS, CMPK1, CMTM6, CNDP2, CNGB1, CNN2, COL18A1, COL1A2, COL6A1, COL6A3, COPA, COPB1, COPB2, COPS7B, CORO1A, CORO1C, COTL1, COX4I1, CP, CPN2, CPNE1, CPNE3, CPPED1, CR1, CRABP2, CRISP3, CRNN, CRP, CRYAB, CRYZ, CS, CSE1L, CSK, CSNK1A1, CSRP1, CSTA, CSTB, CTBS, CTNNA1, CTNND1, CTSB, CTSD, CTSG, CTSH, CTSS, CTSZ, CYB5R3, CYBA, CYBB, CYCS, CYFIP1, CYRIB, CYSTM1, DAD1, DARS1, DBNL, DCD, DCN, DCXR, DDB1, DDOST, DDRGK1, DHX9, DLD, DMBT1, DMD, DNAJB1, DNAJC13, DNAJC3, DNAJC5, DNM2, DPP3, DSC2, DSG1, DSG3, DSP, DSTN, DYNC1H1, DYNC1I2, DYNLL1, DYSF, ECH1, ECM1, EEF1D, EEF1G, EEF2, EFCAB5, EFHD2, EHD1, EIF2S1, EIF3A, EIF3B, EIF3L, EIF4A1, EIF4G2, EIF6, ELANE, EML2, ENDOU, ENO1, ENPP3, EPB41, EPB42, EPS8L1, EPS8L2, EPX, ERLIN2, ERO1A, ERP29, ESD, ESYT1, ESYT2, ETF1, ETHE1, EVPL, EZR, F12, F2, FABP5, FASN, FBLN1, FBN1, FBP2, FCER1G, FCGBP, FCGR3A, FCGR3B, FCN1, FCN3, FDPS, FERMT3, FETUB, FGA, FGB, FGG, FGR, FKBP3, FKBP4, FLII, FLNA, FLNB, FLOT1, FLOT2, FLT1, FMNL1, FN1, FOXJ3, FPR1, FPR2, FSCN1, FSTL1, FTH1, FTL, FYB1, G6PD, GANAB, GAPDH, GBE1, GBP6, GBP7, GC, GCA, GDI2, GET3, GGCT, GGH, GLG1, GLIPR2, GLO1, GLUL, GM2A, GNAI2, GNAI3, GNS, GOLM1, GOT1, GPI, GPLD1, GPRC5A, GPRC5C, GPX3, GRB2, GRIA2, GSN, GSR, GSTK1, GSTM1, GSTM3, GSTO1, GSTP1, GULP1, GYPC, GYS1, H1-0, H1-10, H1-2, H1-5, H4C1, HADHA, HAGH, HBA1, HBB, HBD, HCK, HCLS1, HDGF, HEBP2, HEXB, HK1, HK3, HLA-A, HLA-DRB1, HM13, HMGA1, HMGB2, HMOX1, HNRNPA2B1, HNRNPA3, HNRNPC, HNRNPD, HNRNPF, HNRNPH1, HNRNPK, HNRNPL, HNRNPM, HNRNPU, HNRNPUL2, HP, HP1BP3, HPR, HPRT1, HPX, HRG, HSD17B12, HSD17B4, HSDL2, HSP90AA1, HSP90AB1, HSP90B1, HSPA4, HSPA5, HSPA6, HSPA8, HSPB1, HSPD1, HSPG2, HTRA1, HYOU1, IARS1, ICAM1, IDH1, IDH2, IFI16, IGF2R, IGFALS, IGFBP1, IGFBP3, IGHMBP2, IL1R2, IL1RN, IL36A, IPO5, IQGAP1, IRAK4, ISG15, ITGAM, ITGB1, ITGB2, ITIH1, ITIH2, ITIH4, ITPRID2, IVL, JUP, KARS1, KLK10, KLK13, KLKB1, KNG1, KPNB1, KRT13, KRT18, KRT19, KRT2, KRT6B, LAMA5, LAMP1, LAMP2, LASP1, LBP, LBR, LCN1, LCN2, LCP1, LDHA, LDHB, LGALS3, LGALS3BP, LGALS7, LILRA3, LILRB2, LMAN1, LMAN2, LMNA, LMNB1, LMO7, LNPEP, LPA, LPCAT3, LPO, LRG1, LRRFIP1, LSP1, LTA4H, LTB4R, LTF, LUM, LXN, LYN, LYZ, M6PR, MAB21L4, MACF1, MACROH2A1, MAGT1, MAP1A, MAPK14, MAPK3, MAPRE1, MARCKS, MBOAT7, MDH1, MDH2, MGAM, MGST3, MKI67, MLEC, MMP8, MMP9, MNDA, MPO, MSN, MT-CO2, MTCH2, MTHFD1, MTPN, MUC1, MUC16, MUC21, MUC5AC, MUC5B, MUC6, MUC7, MVD, MVP, MYADM, MYDGF, MYH14, MYH9, MYL6, MYO1C, MYO1D, MYO1F, MYO6, MYOF, NACA, NAGK, NAMPT, NANS, NAPA, NAPRT, NARS1, NBEAL2, NCCRP1, NCF2, NCF4, NCKAP1, NCKAP1L, NCOR1, NDRG1, NHERF1, NIBAN1, NIBAN2, NIBAN3, NME1, NONO, NOTUM, NPC2, NPEPPS, NPM1, NQO2, NSF, NT5C2, NUCB1, NUCLEOLIN, NUMA1, OLA1, OLFM4, ORM1, ORM2, OSBPL8, OSTF1, OTUB1, P4HB, PA2G4, PADI2, PADI4, PAEP, PAFAH1B1, PAM, PAPPA, PAPSS2, PARK7, PCBP1, PCMT1, PCYOX1, PDCD6IP, PDIA3, PDIA4, PDIA6, PDILT, PDXK, PEA15, PEBP1, PFKL, PFKP, PFN1, PGAM1, PGD, PGK1, PGLYRP2, PGM1, PGM2, PGRMC2, PHB2, PHGDH, PHIP, PHPT1, PIGR, PIP, PITHD1, PKHD1L1, PKM, PKP1, PKP3, PLA2G4D, PLBD1, PLEC, PLG, PLP2, PLS3, PLSCR1, PLTP, PNP, PODXL, POF1B, PON1, POR, PPIA, PPIB, PPL, PPP1CA, PPP1R7, PPP2R1A, PPP2R5A, PRDX1, PRDX2, PRDX3, PRDX4, PRDX5, PRDX6, PREP, PRG2, PRKAR1A, PRKAR2A, PRKCD, PRKCSH, PRKDC, PROM1, PROS1, PRPS2, PRSS27, PRSS8, PRTN3, PSAP, PSCA, PSG1, PSG2, PSG4, PSMA1, PSMA2, PSMA3, PSMA4, PSMA5, PSMA6, PSMA7, PSMB1, PSMB2, PSMB3, PSMB4, PSMB5, PSMB6, PSMB7, PSMC2, PSMD1, PSMD10, PSMD11, PSMD12, PSMD13, PSMD3, PSME1, PSME2, PTBP1, PTGDS, PTGR1, PTPA, PTPN6, PTPRC, PTPRJ, PTX3, PYCARD, PYGB, PYGL, PZP, QPCT, QSOX1, RAB10, RAB14, RAB21, RAB25, RAB27A, RAB2A, RAB3D, RAB7A, RAC2, RACK1, RALB, RALY, RAN, RARRES1, RARS1, RBP4, REEP5, RER1, RETN, RHAG, RHCG, RHOG, RNASE3, RNASET2, RNH1, RNPEP, RPL10A, RPL11, RPL12, RPL13, RPL14, RPL15, RPL18, RPL19, RPL21, RPL22, RPL23, RPL23A, RPL24, RPL27A, RPL29, RPL3, RPL31, RPL35, RPL35A, RPL38, RPL4, RPL5, RPL6, RPL7, RPL7A, RPL8, RPL9, RPN1, RPN2, RPS11, RPS12, RPS13, RPS14, RPS15, RPS15A, RPS18, RPS19, RPS2, RPS20, RPS23, RPS24, RPS25, RPS27, RPS3, RPS3A, RPS6, RPS7, RPS8, RPS9, RPSA, RRBP1, RTCA, RTN1, RTN3, RTN4, RTTN, S100A10, S100A11, S100A12, S100A14, S100A16, S100A2, S100A4, S100A6, S100A7, S100A8, S100A9, S100P, SACM1L, SAMD9, SAMHD1, SBSN, SCAMP2, SCEL, SCGB1D2, SCGB2A1, SCP2, SDCBP, SEC11A, SEC22B, SELENBP1, SELENOP, SELL, SEPTIN7, SERPINA1, SERPINA3, SERPINA4, SERPINA5, SERPINA6, SERPINA7, SERPINB1, SERPINB10, SERPINB12, SERPINB13, SERPINB2, SERPINB3, SERPINB4, SERPINB5, SERPINB6, SERPINC1, SERPIND1, SERPINE1, SERPINE2, SERPINF1, SERPINF2, SERPING1, SFN, SFPQ, SFTPB, SH3BGRL, SH3BGRL3, SHBG, SIGLEC9, SKAP2, SLC15A2, SLC16A3, SLC1A5, SLC25A11, SLC25A3, SLC26A2, SLC26A4, SLC27A4, SLC2A1, SLC34A2, SLC44A1, SLC44A2, SLC44A4, SLC4A1, SLC5A1, SLC6A14, SLK, SLPI, SMC3, SMIM22, SNAP23, SNCA, SND1, SNRNP70, SNRPD1, SNRPD2, SNRPD3, SNX3, SOD1, SOD2, SORD, SPINK5, SPINT1, SPN, SPRR3, SPTA1, SPTAN1, SPTB, SPTBN1, SQOR, SRRT, SRSF1, SSR1, ST6GALNAC1, STAT1, STAT3, STC1, STEAP4, STIP1, STK10, STMN2, STOM, STT3A, STT3B, SUGT1, SULT2B1, SUMO2, SURF4, SYK, SYNCRIP, SYNE1, SYNGR2, SYPL1, TACSTD2, TAGLN2, TALDO1, TBC1D8, TCHH, TCIRG1, TCN1, TCP1, TECR, TENM2, TF, TFRC, TGFBI, TGM1, TGM2, TGM3, THSD4, TIMP1, TKT, TLN1, TM9SF2, TMBIM1, TMED10, TMED2, TMED9, TMEM109, TMEM14C, TMEM43, TMEM63A, TMPO, TMPRSS11D, TMPRSS11E, TMSB4X, TMT1A, TMX1, TNC, TOM1, TP53BP1, TP53I11, TP53I3, TPI1, TPM4, TPP1, TPRG1, TPT1, TRIM16, TRIM29, TRIP11, TSN, TSPAN14, TSPO, TST, TTLL12, TTN, TTR, TUBB, TWF1, TWF2, TXN, TXNDC17, TYMP, UBA1, UBA6, UBE2K, UBE2L3, UBR4, UCHL3, UGDH, UGP2, UMOD, USP14, USP5, USP9X, VAMP8, VASP, VAT1, VCAN, VCL, VCP, VDAC1, VDAC2, VDAC3, VIM, VNN1, VNN2, VPS26A, VPS29, VPS35, VPS4B, VTN, VWF, WARS1, WDR1, XPO1, XRCC5, XRCC6, YBX1, YWHAB, YWHAE, YWHAG, YWHAH, YWHAQ, YWHAZ, ZG16B, ZNF185, ZSCAN25, ZYX

Column: aids-35-2105-s006.xlsx-Group_1_vs_Group_2_Matrix-Gene_names; aids-35-2105-s006.xlsx-Sorted_hits-Gene_names
Caption: Supplemental Digital Content
Genes (1435): A1BG, A2M, A2ML1, A4GALT, ABCD3, ABCF1, ABHD14B, ABI3BP, ACADM, ACADVL, ACAP2, ACAT2, ACIN1, ACLY, ACO1, ACO2, ACOX1, ACP1, ACP3, ACSL1, ACSL3, ACSL4, ACTB, ACTG1, ACTN1, ACTN4, ACTR1A, ACTR2, ACTR3, ADAM10, ADAM12, ADD1, ADSL, ADSS2, AFDN, AFM, AGL, AGR2, AGT, AGTRAP, AHCY, AHNAK, AHNAK2, AHSG, AIF1, AIF1L, AK1, AK2, AKR1A1, AKR1B10, ALAD, ALDH1A1, ALDH1A3, ALDH3A2, ALDH3B1, ALDH4A1, ALDH5A1, ALDH7A1, ALDH9A1, ALDOA, ALDOC, ALOX12, ALOX15B, ALOX5, ALOX5AP, AMBP, AMPD3, ANK1, ANKRD22, ANP32A, ANP32B, ANP32E, ANPEP, ANXA1, ANXA11, ANXA2, ANXA3, ANXA4, ANXA5, ANXA6, ANXA7, ANXA8, AOC1, AP1B1, AP1G1, AP1M2, APBB1IP, APCS, APEH, APEX1, APMAP, APOA1, APOA2, APOA4, APOB, APOBR, APOC1, APOC3, APOD, APOE, APOH, APOL1, APOM, APRT, ARCN1, ARF4, ARF6, ARG1, ARHGAP1, ARHGAP25, ARHGAP30, ARHGAP4, ARHGAP45, ARHGDIA, ARHGDIB, ARHGEF1, ARHGEF10L, ARHGEF6, ARL1, ARL6IP5, ARPC1A, ARPC1B, ARPC2, ARPC3, ARPC5, ARRB2, ASAH1, ASPH, ATG3, ATG7, ATL3, ATP1A1, ATP2A2, ATP2A3, ATP2B1, ATP5F1A, ATP5F1B, ATP5F1C, ATP5F1D, ATP5MG, ATP5PB, ATP5PO, ATP6V0C, ATP6V1A, ATP6V1B2, ATP6V1E1, ATP6V1G1, ATP8A1, ATR, ATRN, AZGP1, AZU1, B2M, B4GALT1, BASP1, BAX, BCAP31, BID, BIN2, BLMH, BLVRA, BLVRB, BPGM, BPI, BPIFA1, BPIFB1, BPIFB2, BRI3BP, BROX, BSG, BST1, BZW1, C1QA, C1QB, C1QBP, C1QC, C1R, C1RL, C1S, C2, C3, C4B, C4BPA, C5, C6, C6orf58, C7, C8A, C8B, C8G, C9, CA1, CA2, CAB39, CAGE1, CALML3, CALML5, CALR, CALU, CAMP, CAND1, CANX, CAP1, CAPG, CAPN1, CAPN2, CAPNS1, CAPZA1, CAPZA2, CAPZB, CARD9, CARHSP1, CASP14, CAST, CAT, CBR1, CBR3, CBX3, CCDC6, CCDC88B, CCT2, CCT3, CCT4, CCT5, CCT6A, CCT7, CCT8, CD14, CD163, CD177, CD44, CD46, CD47, CD53, CD59, CD63, CD81, CD82, CD9, CDC37, CDC42, CDC50A, CDH1, CDK5RAP3, CEACAM1, CEACAM5, CEACAM6, CEACAM7, CEACAM8, CEP290, CFAP44, CFB, CFD, CFH, CFHR1, CFI, CFL1, CHAD, CHI3L1, CHIT1, CHMP2A, CHMP3, CHMP4B, CHST9, CILP, CKAP4, CLCA4, CLEC12A, CLEC5A, CLIC1, CLIC3, CLIC4, CLINT1, CLIP1, CLN5, CLTC, CLU, CMAS, CMPK1, CMTM6, CNDP2, CNGB1, CNN2, COL18A1, COL1A2, COL6A1, COL6A3, COPA, COPB1, COPB2, COPE, COPG1, COPS7B, CORO1A, CORO1B, CORO1C, COTL1, COX4I1, COX5A, CP, CPN1, CPN2, CPNE1, CPNE3, CPPED1, CPQ, CR1, CRABP2, CRISP3, CRNN, CRP, CRYAB, CRYZ, CS, CSE1L, CSK, CSNK1A1, CSRP1, CST3, CSTA, CSTB, CTBS, CTNNA1, CTNNB1, CTNND1, CTSB, CTSC, CTSD, CTSG, CTSH, CTSS, CTSV, CTSZ, CTTN, CYB5R3, CYBA, CYBB, CYBRD1, CYCS, CYFIP1, CYRIB, CYSTM1, DAD1, DARS1, DBNL, DCD, DCN, DCTN1, DCXR, DDB1, DDI2, DDOST, DDRGK1, DDX1, DECR1, DEK, DHRS7, DHX15, DHX9, DIAPH1, DLD, DMBT1, DMD, DMTN, DNAH9, DNAJB1, DNAJB11, DNAJC13, DNAJC3, DNAJC5, DNM2, DOCK2, DOCK5, DOCK8, DOK3, DPEP1, DPP3, DPP4, DSC1, DSC2, DSG1, DSG3, DSP, DSTN, DYNC1H1, DYNC1I2, DYNLL1, DYSF, EBP, ECH1, ECHS1, ECM1, EEA1, EEF1B2, EEF1D, EEF1G, EEF2, EFCAB5, EFHD2, EHD1, EHD4, EIF2AK2, EIF2S1, EIF2S2, EIF3A, EIF3B, EIF3D, EIF3F, EIF3K, EIF3L, EIF3M, EIF4A1, EIF4G1, EIF4G2, EIF5, EIF6, ELANE, EMD, EML2, ENDOU, ENO1, ENOPH1, ENPP3, EPB41, EPB41L1, EPB41L3, EPB42, EPHA2, EPRS1, EPS8L1, EPS8L2, EPX, ERAP1, ERH, ERLIN2, ERMP1, ERO1A, ERP29, ERP44, ESD, ESYT1, ESYT2, ETF1, ETFA, ETHE1, EVI2B, EVPL, EWSR1, EXOC1, EZR, F12, F2, F5, FABP5, FAM184A, FAM50B, FARSB, FASN, FBLN1, FBN1, FBP2, FBXO7, FCAR, FCER1G, FCGBP, FCGR3A, FCGR3B, FCN1, FCN3, FDPS, FERMT3, FETUB, FGA, FGB, FGFBP1, FGG, FGR, FH, FKBP3, FKBP4, FLII, FLNA, FLNB, FLOT1, FLOT2, FLT1, FMNL1, FN1, FNTA, FOLR3, FOXJ3, FPR1, FPR2, FSCN1, FSTL1, FTH1, FTL, FYB1, G6PD, GAA, GALE, GALNT6, GAN, GANAB, GAPDH, GATD3, GBE1, GBP6, GBP7, GC, GCA, GCLC, GCN1, GDI2, GET3, GFPT1, GFUS, GGCT, GGH, GHITM, GIPC1, GLG1, GLIPR2, GLO1, GLOD4, GLRX3, GLTP, GLUL, GM2A, GMPPB, GNAI2, GNAI3, GNAS, GNS, GOLM1, GOLPH3, GOT1, GOT2, GPD2, GPI, GPLD1, GPRC5A, GPRC5C, GPX3, GRB2, GRHPR, GRIA2, GSN, GSR, GSTK1, GSTM1, GSTM3, GSTO1, GSTP1, GULP1, GYPC, GYS1, GYS2, H1-0, H1-10, H1-2, H1-5, H4C1, HABP2, HADH, HADHA, HADHB, HAGH, HBA1, HBB, HBD, HBQ1, HBZ, HCK, HCLS1, HDGF, HDHD2, HEBP2, HEXB, HIBCH, HK1, HK2, HK3, HLA-A, HLA-C, HLA-DRB1, HM13, HMGA1, HMGB2, HMGB3, HMGCS1, HMOX1, HNRNPA2B1, HNRNPA3, HNRNPAB, HNRNPC, HNRNPD, HNRNPF, HNRNPH1, HNRNPH2, HNRNPK, HNRNPL, HNRNPM, HNRNPR, HNRNPU, HNRNPUL2, HP, HP1BP3, HPGD, HPR, HPRT1, HPX, HRG, HSD17B10, HSD17B12, HSD17B4, HSDL2, HSP90AA1, HSP90AB1, HSP90B1, HSPA2, HSPA4, HSPA5, HSPA6, HSPA8, HSPA9, HSPB1, HSPD1, HSPG2, HSPH1, HTRA1, HUWE1, HVCN1, HYOU1, IARS1, ICAM1, IDH1, IDH2, IDH3A, IFI16, IGF2R, IGFALS, IGFBP1, IGFBP3, IGHMBP2, IGLL1, IL18, IL1R2, IL1RN, IL36A, IL6ST, ILF2, ILF3, IMPA1, IMPA2, IPO5, IPO7, IQGAP1, IQGAP2, IRAK4, ISG15, ISM2, ITGA2B, ITGAM, ITGB1, ITGB2, ITIH1, ITIH2, ITIH4, ITM2B, ITPRID2, IVL, JUP, KARS1, KDELR2, KLK10, KLK12, KLK13, KLK6, KLKB1, KNG1, KPNA4, KPNB1, KRT13, KRT18, KRT19, KRT2, KRT6B, LAMA2, LAMA5, LAMB2, LAMC1, LAMP1, LAMP2, LAMTOR1, LAP3, LARS1, LASP1, LBP, LBR, LCN1, LCN2, LCP1, LDHA, LDHB, LGALS3, LGALS3BP, LGALS7, LILRA3, LILRB2, LILRB3, LMAN1, LMAN2, LMNA, LMNB1, LMO7, LNPEP, LPA, LPCAT2, LPCAT3, LPO, LRG1, LRP1, LRRC25, LRRFIP1, LSP1, LSS, LTA4H, LTB4R, LTBP1, LTF, LUM, LXN, LY6D, LYN, LYZ, M6PR, MAB21L4, MACF1, MACROH2A1, MAGT1, MANF, MAP1A, MAP2K2, MAPK1, MAPK14, MAPK3, MAPRE1, MARCKS, MBOAT7, MCEMP1, MDH1, MDH2, ME1, MGAM, MGAT1, MGST3, MKI67, MLEC, MME, MMP2, MMP8, MMP9, MNDA, MPO, MSMO1, MSN, MT-CO2, MTCH2, MTHFD1, MTPN, MUC1, MUC16, MUC21, MUC4, MUC5AC, MUC5B, MUC6, MUC7, MVD, MVP, MX1, MYADM, MYDGF, MYH14, MYH15, MYH9, MYL1, MYL6, MYO15B, MYO18A, MYO1C, MYO1D, MYO1F, MYO1G, MYO6, MYOF, NACA, NADK, NADSYN1, NAGK, NAMPT, NANS, NAPA, NAPRT, NAPSA, NARS1, NBEAL2, NCCRP1, NCF2, NCF4, NCKAP1, NCKAP1L, NCOR1, NCSTN, NDRG1, NDUFS1, NHERF1, NIBAN1, NIBAN2, NIBAN3, NISCH, NIT2, NME1, NONO, NOTUM, NPC2, NPEPPS, NPM1, NQO2, NSF, NSFL1C, NT5C2, NT5E, NUCB1, NUCLEOLIN, NUDT21, NUMA1, OGN, OLA1, OLFM4, ORM1, ORM2, OSBPL8, OSTF1, OTUB1, P4HB, PA2G4, PADI1, PADI2, PADI4, PAEP, PAFAH1B1, PAFAH1B2, PAFAH1B3, PAM, PAPPA, PAPPA2, PAPSS2, PARK7, PCBP1, PCMT1, PCOLCE, PCYOX1, PDCD10, PDCD6IP, PDIA3, PDIA4, PDIA6, PDILT, PDLIM2, PDXK, PEA15, PEBP1, PECAM1, PEX11B, PFKL, PFKP, PFN1, PGAM1, PGD, PGK1, PGLS, PGLYRP1, PGLYRP2, PGM1, PGM2, PGRMC1, PGRMC2, PHB1, PHB2, PHGDH, PHIP, PHLDB3, PHLPP1, PHPT1, PIGR, PIP, PITHD1, PKHD1L1, PKM, PKP1, PKP3, PLA2G4D, PLAUR, PLBD1, PLEC, PLEK, PLEKHO2, PLG, PLIN3, PLP2, PLS3, PLSCR1, PLTP, PNP, PODXL, POF1B, POLN, PON1, POR, PPA1, PPCS, PPIA, PPIB, PPIF, PPL, PPP1CA, PPP1R13L, PPP1R3D, PPP1R7, PPP2R1A, PPP2R5A, PPP4R1, PRAM1, PRCP, PRDX1, PRDX2, PRDX3, PRDX4, PRDX5, PRDX6, PREP, PRG2, PRKAR1A, PRKAR2A, PRKCD, PRKCSH, PRKDC, PRL, PROM1, PROS1, PRPS2, PRSS22, PRSS27, PRSS8, PRTN3, PRXL2A, PSAP, PSCA, PSG1, PSG2, PSG4, PSG9, PSMA1, PSMA2, PSMA3, PSMA4, PSMA5, PSMA6, PSMA7, PSMB1, PSMB2, PSMB3, PSMB4, PSMB5, PSMB6, PSMB7, PSMC2, PSMC4, PSMD1, PSMD10, PSMD11, PSMD12, PSMD13, PSMD2, PSMD3, PSMD5, PSMD6, PSMD7, PSME1, PSME2, PSPC1, PTBP1, PTGDS, PTGR1, PTK6, PTPA, PTPN6, PTPRC, PTPRF, PTPRJ, PTX3, PURA, PYCARD, PYGB, PYGL, PZP, QPCT, QSOX1, RAB10, RAB14, RAB18, RAB21, RAB25, RAB27A, RAB2A, RAB3D, RAB7A, RAB8A, RAB8B, RAC2, RACK1, RALA, RALB, RALY, RAN, RAP2B, RARRES1, RARS1, RBM39, RBP4, RCSD1, RDH10, RDH11, RDH12, REEP5, RER1, RETN, RHAG, RHCG, RHOG, RNASE2, RNASE3, RNASET2, RNH1, RNPEP, ROCK1, RP2, RPIA, RPL10A, RPL11, RPL12, RPL13, RPL14, RPL15, RPL18, RPL18A, RPL19, RPL21, RPL22, RPL23, RPL23A, RPL24, RPL27, RPL27A, RPL28, RPL29, RPL3, RPL30, RPL31, RPL35, RPL35A, RPL37A, RPL38, RPL4, RPL5, RPL6, RPL7, RPL7A, RPL8, RPL9, RPLP1, RPLP2, RPN1, RPN2, RPS11, RPS12, RPS13, RPS14, RPS15, RPS15A, RPS17, RPS18, RPS19, RPS2, RPS20, RPS23, RPS24, RPS25, RPS27, RPS3, RPS3A, RPS6, RPS7, RPS8, RPS9, RPSA, RRBP1, RTCA, RTN1, RTN3, RTN4, RTTN, RUVBL1, S100A10, S100A11, S100A12, S100A14, S100A16, S100A2, S100A4, S100A6, S100A7, S100A8, S100A9, S100P, SAA1, SACM1L, SAMD9, SAMHD1, SBSN, SCAMP2, SCEL, SCFD1, SCGB1D2, SCGB2A1, SCP2, SDCBP, SDR16C5, SEC11A, SEC22B, SEC24C, SELENBP1, SELENOP, SELL, SEMG1, SERBP1, SERPINA1, SERPINA3, SERPINA4, SERPINA5, SERPINA6, SERPINA7, SERPINB1, SERPINB10, SERPINB12, SERPINB13, SERPINB2, SERPINB3, SERPINB4, SERPINB5, SERPINB6, SERPINB9, SERPINC1, SERPIND1, SERPINE1, SERPINE2, SERPINF1, SERPINF2, SERPING1, SERPINH1, SF3B1, SF3B3, SFN, SFPQ, SFTPB, SH3BGRL, SH3BGRL2, SH3BGRL3, SH3BP1, SH3GLB1, SH3KBP1, SHBG, SHMT1, SIGLEC9, SKAP2, SLC12A6, SLC15A2, SLC16A3, SLC1A5, SLC25A11, SLC25A24, SLC25A3, SLC26A2, SLC26A4, SLC27A4, SLC2A1, SLC31A1, SLC34A2, SLC3A2, SLC44A1, SLC44A2, SLC44A4, SLC4A1, SLC5A1, SLC6A14, SLK, SLPI, SMC2, SMC3, SMIM22, SNAP23, SNCA, SND1, SNRNP70, SNRPD1, SNRPD2, SNRPD3, SNRPF, SNX3, SOD1, SOD2, SORD, SORT1, SPCS2, SPI1, SPINK5, SPINT1, SPN, SPP1, SPRR1A, SPRR1B, SPRR2A, SPRR3, SPTA1, SPTAN1, SPTB, SPTBN1, SPTBN2, SQOR, SRP14, SRPRB, SRRT, SRSF1, SSH3, SSR1, SSR4, ST6GALNAC1, STAT1, STAT3, STC1, STEAP4, STIP1, STK10, STMN1, STMN2, STOM, STRN, STT3A, STT3B, STXBP2, SUCLA2, SUCLG2, SUGT1, SULT2B1, SUMO2, SUN2, SURF4, SYK, SYNCRIP, SYNE1, SYNGR1, SYNGR2, SYPL1, TACSTD2, TAGLN2, TALDO1, TAP1, TARDBP, TARS1, TAX1BP3, TBC1D8, TBCA, TCHH, TCIRG1, TCN1, TCP1, TECR, TENM2, TF, TFF3, TFRC, TGFBI, TGM1, TGM2, TGM3, TGOLN2, THSD4, TIMP1, TIMP3, TJP1, TJP2, TKT, TLN1, TM9SF2, TMA7, TMBIM1, TMED10, TMED2, TMED9, TMEM109, TMEM14C, TMEM33, TMEM43, TMEM63A, TMOD3, TMPO, TMPRSS11A, TMPRSS11D, TMPRSS11E, TMSB4X, TMT1A, TMX1, TNC, TNPO1, TOM1, TOP1, TOR1AIP1, TP53BP1, TP53I11, TP53I3, TPD52L2, TPI1, TPM1, TPM4, TPP1, TPP2, TPRG1, TPT1, TRIM16, TRIM23, TRIM25, TRIM29, TRIP10, TRIP11, TSN, TSPAN14, TSPO, TST, TTC22, TTLL12, TTN, TTR, TUBB, TUBB3, TUFM, TWF1, TWF2, TXN, TXNDC17, TXNL1, TYMP, TYROBP, U2AF2, UBA1, UBA6, UBE2I, UBE2K, UBE2L3, UBR4, UCHL3, UFL1, UGDH, UGGT1, UGP2, UMOD, UNC45A, UPP1, UQCRB, UQCRC1, UQCRC2, USO1, USP14, USP5, USP9X, VAMP8, VARS1, VASN, VASP, VAT1, VAV1, VCAN, VCL, VCP, VDAC1, VDAC2, VDAC3, VIM, VNN1, VNN2, VPS26A, VPS29, VPS35, VPS4B, VPS51, VSIG10L, VSIG8, VSIR, VTA1, VTN, VWF, WARS1, WBP2, WDR1, XAB2, XPO1, XPO7, XRCC5, XRCC6, YARS1, YBX1, YKT6, YOD1, YWHAB, YWHAE, YWHAG, YWHAH, YWHAQ, YWHAZ, ZG16B, ZNF185, ZRANB2, ZSCAN25, ZYX
